Paper: PMC10313364
Gene lists read by software from the paper's tables and supplementary files (Rummagene). Names were converted to human gene symbols, whatever the organism studied; row order is not kept.

Column: jci-133-167762-s099.pdf-2-Specificity
Caption: Supplemental data
Genes (13): CD19, CD4, CD44, IL10, IL17A, IL2, IL4, IL7R, ITGAE, LAMP1, MR1, SELL, TNF
